Paper: PMC5086806
Source: Rummagene, which extracts columns of genes from supplementary tables. Genes are given as human symbols even where the study used another organism, and not in the table's order.

Column: v1.xml-Table_2-Unnamed_0
Genes (5): CAT, PRDX6, SOD2, SOD3, TXNRD2

Column: v1.xml-Table_4-Unnamed_0
Genes (8): CAT, GPX1, SEC14L2, SELENBP1, SOD1, SOD2, TTPA, TXNRD2
